Paper: PMC11956947 (part 1 of 5)
Source: Rummagene, which extracts columns of genes from supplementary tables. Genes are given as human symbols even where the study used another organism, and not in the table's order.

Column: media-4.xlsx-B_Signature_score_gene_sets-Anastasis; media-4.xlsx-C_GSEA_gene_sets-Anastasis
Genes (37): CSRNP1 ADRB2 ATF3 ZFP36 TRIM52 DUSP10 NRARP JUNB EDN1 FOS ADM PHF13 PIM1 KLF11 DUSP1 EGR1 CREBRF IER2 JUN PPP1R15A RSRP1 ING1 IER5 SNAI1 ID2 FOSB RHOB NR4A1 KLF10 OTUD1 ZBTB10 NR1D1 GADD45B CITED2 CEBPB SOCS3 NR4A2

Column: media-4.xlsx-B_Signature_score_gene_sets-Neural_Crest-like
Genes (50): ITGB1 NGFR CALU NTM FREM2 PCDH9 DCBLD2 ITGA3 PTN CHST6 FNDC3B NT5E COL4A1 SERPINE2 HSP90B1 KCNMA1 TNFRSF19 MRC2 ITGB8 IGFBP3 LTBP1 DCSTAMP CADM1 COL8A1 OLFML3 ACTN4 ITIH5 PMEPA1 COL12A1 LYPD1 SCN9A IL1RAP AXL ITGB3 SLC20A1 COL9A3 P4HB COL4A2 ECE1 FLRT3 ITGA6 BMP8B LOXL3 COL5A2 THBS2 ADAMTS1 SEMA3B MAP1B TNC KCNN4

Column: media-4.xlsx-B_Signature_score_gene_sets-Antigen_Presentation
Genes (50): GBP3 PSMB9 VAMP5 ISG15 GBP2 CD74 HLA-DPB1 GBP1 HLA-DPA1 TAP1 APOL1 HLA-F STAT1 HLA-E HLA-C PSMB8 HLA-B DTX3L PLAAT4 TAPBP SAMD9L PSME1 IL18BP HLA-DQA1 IFIH1 CIITA WARS1 APOL6 LRP2 IFI35 HLA-DRA SERPING1 HLA-A GBP4 HLA-DQB1 TRIM22 XAF1 NLRC5 UBE2L6 TAP2 PARP9 HLA-DRB5 IRF1 PARP14 HLA-DMB HLA-DRB1 CTSS HAPLN3 HLA-DMA B2M

Column: media-4.xlsx-B_Signature_score_gene_sets-Interferon_αβ_Response
Genes (49): IFI6 OAS1 SFTPC DPP6 SLC9A3 APCDD1 SEMA3D RAMP1 ISG15 USP18 PALMD XAF1 LY6E PCSK2 GNG11 SOX9 ADCY2 NFATC2 IFI27 TFAP2B DDX3Y CD9 TGFBI GMPR LGI3 IFIT3 IFIT1 IL16 IFI44 MAL OAS2 SCUBE2 SLC1A4 BST2 IFI44L HERC6 PKHD1 ABHD2 CAV1 MX1 PRELP KCNE4 DIPK1C CMPK2 HR EIF1AY CTXND1 ANGPT2 MX2

Column: media-4.xlsx-B_Signature_score_gene_sets-Melanocytic
Genes (50): RPS8 RPS6 RPS9 RPL9 RPL14 RPL32 RPL3 RPL5 RPL37A RPS18 RPL8 RPS24 RPS14 RPS15 FAU RPL41 RPS2 RPS23 RPL6 RPL30 RPS3 RPS3A NACA RPL18A RPS13 RPL18 RPLP2 RPL35A RPL36 RPS7 RPL29 RPL24 RPL15 RPL37 RPL10A RPL11 RPS28 RPL35 RPLP1 RPS5 RPS27A RPS15A RPL10 RPS19 RACK1 RPL7A RPL12 RPS4X RPL34 RPL19

Column: media-4.xlsx-B_Signature_score_gene_sets-Mesenchymal-like
Genes (50): C1R FBN1 FN1 PRRX1 PMEPA1 MXRA8 COL15A1 COL6A1 SELENOM COL5A1 TPM2 SPARC TCF4 THY1 TMEM47 MARCKS NRP1 COL4A1 IGFBP7 LUM POSTN PDGFRB ITGB1 ANTXR2 HTRA1 CALD1 DCN TMSB4X FBLN1 PALLD BGN COL6A3 COL6A2 COL1A1 COL3A1 CFH PCOLCE AQP1 TIMP1 PTN COL5A2 ID3 COL4A2 PBX1 H3-3B MRC2 ITGA1 VCAN COL1A2 COL12A1

Column: media-4.xlsx-B_Signature_score_gene_sets-Mitochondrial
Genes (46): CEP170 AEBP1 MT-CO1 PTPRZ1 MEGF10 MT-ND3 SNX22 NLGN1 ERBB3 ZBTB20 GPR37 MPZL1 GLG1 CLTC APP MT-ND4L ZEB2 SPP1 LGI4 MT-ND5 AKAP9 HP1BP3 RBMS3 MGP TBX2 DCT MT-CO2 DDX17 RNASE1 IGSF3 PLP1 ADGRG1 DST PCDH7 TF NBL1 DDX5 TAOK1 MT-ATP8 APOE MT-ND6 NFIA KCNJ10 FSTL1 NES MOXD1

Column: media-4.xlsx-B_Signature_score_gene_sets-Mitotic
Genes (50): SPC24 TCF19 PBK CENPU NEIL3 NCAPH TK1 RRM2 SGO1 CLSPN SPC25 E2F1 MYBL2 HJURP DTL ANLN NDC80 POLQ FANCD2 SKA3 CDK1 PLK4 CDC6 DEPDC1 KIFC1 AURKB MKI67 NUSAP1 NUF2 ESCO2 TOP2A FAM111B ASF1B PKMYT1 RAD51AP1 MELK UHRF1 KIF15 FOXM1 CDCA5 KNL1 MCM10 CEP55 EXO1 CCNE2 CDC25C NCAPG CCNA2 DIAPH3 E2F2

Column: media-4.xlsx-B_Signature_score_gene_sets-Patient_Specific_A
Genes (47): C1QTNF4 TESC FMN2 ARHGAP22 KCNJ12 PPP1R14A DSC2 VSIR MXRA5 IGDCC3 SEMA3F SHROOM3 AGT ADRB1 EXOC3L2 FBLN2 TP53I11 CHST15 PAPSS2 NOS3 TNFRSF4 CCDC88C TRIM71 OTULINL RHOU NHSL2 COL9A1 KLHL6 FCER1G TDRD12 ADGRF5 ATOH8 AMIGO2 DENND2A SHISA2 LRRC4B FBLN1 STC2 SALL1 HAPLN1 NMU MYOC WFDC2 TTYH1 NKX2-5 EMID1 CNDP1

Column: media-4.xlsx-B_Signature_score_gene_sets-Patient_Specific_B
Genes (46): GPRC5C VAV3 GUCY1A2 NTNG1 S100A7 PSCA PRDM7 CARD16 CYB5R2 MET CES1 ALDH1L2 TM4SF18 ENPP1 SYTL2 PTCHD4 KIF6 CYP39A1 ASB4 HEPH UGT2B7 ZDHHC2 SLC38A1 PLCH1 SULT1A1 RDH5 SLAMF1 RNF168 PSORS1C1 IL33 CSF2RA HHATL CGNL1 UNC5CL CA8 ITGA7 GHR DIPK1A PDE1A SLITRK5 FYB1 TLR1 GPRC5A SLC16A7 CDH1 ZFP57

Column: media-4.xlsx-B_Signature_score_gene_sets-Stress_hypoxia_response
Genes (49): ADM EGLN1 P4HA1 PDK1 SOX4 PGK1 IGFBP5 SERPINB6 SPP1 BHLHE40 SLC2A3 STXBP1 SLC16A3 VEGFA FLNB ARLN PLOD2 ASPH FAM162A TPI1 AK4 GAPDH ANGPTL4 SLC7A5 GPI SLC2A1 PKM TIMP3 ENO1 GSTM3 FBXO7 RNASE1 HILPDA PLOD1 MDK MIF PFKFB4 ERO1A NXPH4 FN1 SLC16A1 DDIT4 ALDOC COXFA4L2 BNIP3L TRIB2 LDHA ENO2 RPS28

Column: media-4.xlsx-B_Signature_score_gene_sets-Stress_p53_response
Genes (42): HPS4 ATM TCF25 JUN RNMT N4BP2L2 SLC25A37 VMP1 RBM39 SFPQ ZNF704 HNRNPU ANKRD28 GON4L IVNS1ABP SRSF10 RSRP1 SON PNN ERICH1 RGS12 PNISR NHLRC3 ARGLU1 PLEKHA5 SF1 NKTR ATP6V0A1 INTS6 TAF1D SPG7 ARID1B FUS CHD9 HMCN1 TRPM1 PPP1R15A CCNL1 MICAL3 SMG1 MDM4 MCOLN3

Column: media-4.xlsx-B_Signature_score_gene_sets-GAVISH_3CA_MALIGNANT_METAPROGRAM_1_CELL_CYCLE_G2_M
Genes (50): CDC20 CENPE CENPA TUBA1B KPNA2 CENPF KIF20B CKS2 NUSAP1 TPX2 CDCA3 H4C3 AURKA TACC3 MKI67 DLGAP5 KIF2C PRC1 DEPDC1 KNSTRN CCNB1 ZWINT CCNB2 PBK CENPW CDKN3 HMGB2 TOP2A ECT2 UBE2T CDCA8 BIRC5 MAD2L1 KIF23 PTTG1 GTSE1 NUF2 CDK1 AURKB ASPM SMC4 CCNA2 STMN1 CKS1B UBE2C PLK1 ARL6IP1 UBE2S CKAP2 HMMR

Column: media-4.xlsx-B_Signature_score_gene_sets-GAVISH_3CA_MALIGNANT_METAPROGRAM_2_CELL_CYCLE_G1_S
Genes (50): MCM4 TK1 RFC2 MCM3 SLBP MYBL2 DNAJC9 ORC6 HMGB2 USP1 DNMT1 UHRF1 CDC45 RNASEH2A UBE2T MAD2L1 CENPM RRM2 ATAD2 CENPU RRM1 PCLAF ZWINT CHAF1A DHFR ASF1B PCNA DUT CENPK HELLS E2F1 FEN1 MCM5 TYMS CDCA4 PKMYT1 MCM7 RAD51AP1 TMEM106C CDCA5 H4C3 RFC4 MCM6 PSMC3IP CDC6 CDK1 CLSPN GINS2 MCM2 GMNN

Column: media-4.xlsx-B_Signature_score_gene_sets-GAVISH_3CA_MALIGNANT_METAPROGRAM_3_CELL_CYLCE_HMG_RICH
Genes (50): TK1 RAN COX5A SRSF7 HNRNPA2B1 HMGA1 SUMO2 ATP5MC3 MCM7 SIVA1 TUBB NME1 PCLAF TPI1 PCNA SNRPB TYMS H4C3 UQCRQ HMGB2 ERH SNRPD1 CKS1B HMGN1 SNRPG COX8A MIF SNRPD3 SLIRP H2AZ1 NUCB2 ANP32B NAA38 ANAPC11 HMGB1 SNRPE LSM4 DUT HMGN2 STMN1 H2AZ2 HSPD1 SLC25A5 TUBA1B SNRPF HSPE1 RANBP1 IFT25 YBX1 ATP5MC1

Column: media-4.xlsx-B_Signature_score_gene_sets-GAVISH_3CA_MALIGNANT_METAPROGRAM_4_CHROMATIN
Genes (49): PHF3 SMARCA5 PCM1 SPAG9 ENAH SPEN CLINT1 ATAD2 ZMYM4 MACF1 ASH1L NRDC SMC1A PTPN11 GOLGB1 PAXBP1 RIF1 TJP1 TRIM44 ROCK2 SETD2 AHCTF1 H1-4 TRIP11 KMT2A ZNF638 H2AC20 SMC5 H1-2 TASOR2 ATAD5 SUZ12 SMCHD1 BDP1 MT-ND6 CEP350 DST SYNE2 BAZ1B NOP14 H1-5 SENP6 RANBP2 GOLGA4 ARGLU1 SLK MSH6 UACA GOLIM4

Column: media-4.xlsx-B_Signature_score_gene_sets-GAVISH_3CA_MALIGNANT_METAPROGRAM_5_STRESS
Genes (50): ZFP36 NFKBIA KLF6 DUSP1 DNAJB1 IER2 ATF3 NR4A1 ID2 SOCS3 FOS KLF4 JUN SERTAD1 IER3 GADD45B HSPA1B DNAJA1 PMAIP1 JUNB HSPH1 MAFF HERPUD1 CITED2 EGR1 HSPA6 HES1 TRIB1 ID3 BTG2 ID1 HSPA1A SAT1 DDIT4 EGR2 IRF1 RHOB RASD1 PPP1R15A FOSB PLK2 KLF10 TOB1 CCN1 NFKBIZ CDKN1A CXCL2 DDIT3 CCNL1 MCL1

Column: media-4.xlsx-B_Signature_score_gene_sets-GAVISH_3CA_MALIGNANT_METAPROGRAM_METAPROGRAM_6_HYPOXIA
Genes (49): INSIG2 ENO1 IGFBP3 HILPDA DNAJB9 MT1X CA12 AK4 TMEM45A SLC2A1 GPI DDIT3 PDK1 COXFA4L2 ANKRD37 IGFBP5 EGLN3 ANGPTL4 ALDOA MT2A AKAP12 CA9 PFKFB3 ERO1A NRN1 SLC3A2 PLOD2 PGK1 FAM162A VEGFA HK2 NDRG1 S100A10 BNIP3L LGALS3 ERRFI1 ENO2 LDHA CAV1 ARLN BNIP3 ADM VIM GBE1 DDIT4 P4HA1 WSB1 PFKP SLC16A3

Column: media-4.xlsx-B_Signature_score_gene_sets-GAVISH_3CA_MALIGNANT_METAPROGRAM_7_STRESS_IN_VITRO
Genes (43): STC2 GADD45B TAF1D SHMT2 HSPA5 HSPA9 HERPUD1 MTHFD2 ASNS CEBPB TRIB3 GARS1 SQSTM1 CARS1 RSRC2 DDIT4 BTG1 ZNF622 YARS1 NUPR1 PPP1R15A ZFAND2A PHGDH XBP1 GDF15 SARS1 ATF4 CEBPG EIF1B OSER1 TXNIP MAP1LC3B GADD45A DDIT3 ARF4 PDRG1 SLC3A2 PSAT1 CCDC174 WARS1 DNAJB9 UPP1 ATF3

Column: media-4.xlsx-B_Signature_score_gene_sets-GAVISH_3CA_MALIGNANT_METAPROGRAM_8_PROTEASOMAL_DEGRADATION
Genes (50): ANXA1 CCNB1 DCAF13 LAPTM4A GSTO1 EIF4A3 PCMT1 PSMB6 PRDX2 NUP37 PRMT1 NDUFS2 SLC3A2 IMPDH2 PRDX1 SSBP1 MDH1 DPM1 RTCB EIF4A1 PSMA3 EIF3I PSMD13 NDUFA9 MRPL13 HSPA5 SPCS2 ILF2 PSMC2 PSMB1 CCT8 PDIA3 TUBB4B MCTS1 SSB CCT7 ECH1 POLR2G PDHA1 SNRPB2 PSME2 PGK1 XRCC6 PSMA4 DDX39A CDC123 CCT5 PSMC4 NQO1 PSMB3

Column: media-4.xlsx-B_Signature_score_gene_sets-GAVISH_3CA_MALIGNANT_METAPROGRAM_9_UNFOLDED_PROTEIN_RESPONSE
Genes (47): CALR FKBP2 SEC63 CRELD2 DNAJC3 TMED9 SELENOS PLPP5 SRPRB CKAP4 HSP90B1 HERPUD1 HSPA5 PPIB TXNDC15 OSTC PRDX4 RRBP1 PDIA6 MLEC FKBP11 CCPG1 PDIA4 HYOU1 DNAJB11 PDIA3 MYDGF RPN2 LAPTM4A ATF4 SRPRA LMAN1 HM13 ISG20 KDELR2 DNAJB9 SDF2L1 SEL1L ARF4 SLC3A2 SEC61G LMAN2 SLC35B1 CDK2AP2 ERLEC1 MANF SELENOK

Column: media-4.xlsx-B_Signature_score_gene_sets-GAVISH_3CA_MALIGNANT_METAPROGRAM_10_PROTEIN_MATURATION
Genes (48): SLC3A2 OS9 TMEM59 HLA-C PSAP HLA-A HSP90B1 HEXB PDIA3 PDIA6 ATP6AP1 DDOST LAMP2 TSPAN1 LGALS3BP RPN2 ATP6AP2 LMAN2 TM9SF2 EPHX1 CLU LAMP1 APMAP LAPTM4A HSPA5 TIMP1 CTSL PDIA4 PIGT EPRS1 SIL1 APLP2 GDF15 AZGP1 ITM2B MAGED2 SERPINE2 PRDX4 PPIB CFI LRPAP1 CTSA SERPINA1 SPP1 GGH EPCAM APP GRN

Column: media-4.xlsx-B_Signature_score_gene_sets-GAVISH_3CA_MALIGNANT_METAPROGRAM_11_TRANSLATION_INITIATION
Genes (43): IMPDH2 NME1 LETMD1 EIF2A EIF2S3 NBEAL1 NOA1 EXOSC5 CFAP68 ZNF277 RGS10 EIF4B EIF3F RPL22L1 CCDC85B MRPL45 EIF3E TOP1MT LTA4H EIF3M MYC CCNG1 TKT ABHD14B EPRS1 PPP1R14B RSL1D1 H2AC25 APEX1 IGBP1 CCNB1IP1 HSD17B11 AHCY OXA1L SRM MRPL10 NOB1 EIF3D PAICS ZNF581 LYRM4 SLC27A5 FBL

Column: media-4.xlsx-B_Signature_score_gene_sets-GAVISH_3CA_MALIGNANT_METAPROGRAM_12_EMT_1
Genes (50): COL4A2 FSTL1 COL6A2 TIMP1 IGFBP5 IGFBP4 CCDC80 DCN CXCL12 COL6A3 TIMP3 CCN2 NNMT COL6A1 SPARCL1 SERPING1 MMP2 LUM MYL9 CAV1 A2M CCN1 PRSS23 COL1A1 LGALS1 TCF4 TPM2 CTSK VIM FN1 COL1A2 COL4A1 TAGLN RARRES2 FBLN1 IGFBP7 CALD1 COL3A1 TPM1 C1S SNAI2 ACTA2 POSTN BGN TGFBI C1R SPARC MGP ID3 TSC22D3

Column: media-4.xlsx-B_Signature_score_gene_sets-GAVISH_3CA_MALIGNANT_METAPROGRAM_13_EMT_2
Genes (50): PDLIM7 TGFBI ITGA3 LAMC2 ITGB6 SERPINE2 CAV1 S100A2 COXFA4L3 RBP1 IGFBP6 FLNA IL32 IGFBP7 CDKN1A RHOD LAMA3 PDPN THBS1 COL17A1 ITGA6 ITGAV PTHLH ITGB1 MMP7 VIM ANXA3 MT2A F3 LAMB3 FN1 TGM2 LGALS1 EMP3 TNFRSF12A FSTL3 KRT17 DCBLD2 PRSS23 INHBA SERPINE1 PLAU CAVIN3 CDA TPM1 KRT7 TNC PMEPA1 PLAUR CST6

Column: media-4.xlsx-B_Signature_score_gene_sets-GAVISH_3CA_MALIGNANT_METAPROGRAM_14_EMT_3
Genes (50): KRT7 HSPB1 CRIP1 STMN1 IL32 MMP7 KRT8 TUBA1A CKB LGALS1 FXYD3 CLIC1 MDK S100A10 S100P MYL12A TMSB4X KRT19 S100A16 LGALS3 IFI27 ANXA2 KRT18 TM4SF1 EZR ISG15 S100A6 S100A4 S100A14 RAB11FIP1 EMP3 TAGLN2 LMNA FLNA VIM KLF6 PHLDA2 MYADM TNFRSF12A EMP1 ANXA3 CLDN4 SH3BGRL3 S100A11 ANXA1 C19orf33 CD24 CRIP2 RHOC PLP2

Column: media-4.xlsx-B_Signature_score_gene_sets-GAVISH_3CA_MALIGNANT_METAPROGRAM_15_EMT_4
Genes (49): TSC22D1 KRT15 LTF SERPINH1 IGFBP5 SOX4 SERPINE2 MOXD1 TXNIP IFITM1 TP53AIP1 HOPX COL17A1 NFIB CAV1 IFIT3 DST PNRC1 SFRP1 BCAM SDCBP SPARC NINJ1 GLUL SNAI2 CCL2 SELENOP DCN SERPINF1 ANTXR1 C12orf75 C1S FTH1 HTRA1 EGR1 THBS2 SLC47A2 TIMP1 SESN3 SOCS3 C1R ASS1 NTRK2 NCOA7 CD74 CXCL14 DAPL1 ASPN ALDH3A1

Column: media-4.xlsx-B_Signature_score_gene_sets-GAVISH_3CA_MALIGNANT_METAPROGRAM_16_MES_GLIOMA
Genes (47): IGF2BP2 SAMD4A CD44 TMT1B RCAN1 ZYX WWTR1 GFAP CADPS CREB5 IGFBP3 KLHL4 ANXA2 IL1RAP JAG1 GAP43 ELL2 S100A16 TNC VCL EMP1 PDLIM4 SCG2 GNG12 TNFRSF12A FRMD5 LMNA LYST AKAP12 GADD45A BCAT1 VMP1 CAMK2D IGFBP7 SLC4A7 HIVEP3 F3 EGR1 NAMPT PLAT CLIC4 ACTN1 PGM2L1 VIM DIRAS3 NRP2 ANXA1

Column: media-4.xlsx-B_Signature_score_gene_sets-GAVISH_3CA_MALIGNANT_METAPROGRAM_17_INTERFERON_MHC_II_1
Genes (50): IFI6 HLA-E UBE2L6 GBP1 PARP9 IFIT1 WARS1 C1S TAP1 PSMB8 PLAAT4 PLSCR1 GBP2 SAA1 IFITM3 OAS1 TYMP IFI44L IFI35 HLA-DMA ISG15 IFI27 HLA-DPA1 MX1 BST2 HLA-DQB1 C1R B2M LAP3 SOD2 IFI44 ISG20 IFIT2 PARP14 IFITM1 HLA-DRB5 HLA-A STAT1 IFIT3 HLA-C HLA-DQA1 HLA-DRA HLA-DPB1 TNFSF10 HLA-DRB1 HLA-F PSMB9 CD74 HLA-B CXCL10

Column: media-4.xlsx-B_Signature_score_gene_sets-GAVISH_3CA_MALIGNANT_METAPROGRAM_18_INTERFERON_MHC_II_2
Genes (50): IFITM3 EGFL8 UCHL1 C1R PMP22 ANXA1 S100A10 HLA-DMA CD74 MMP7 CTSD TMEM176A S100B A2M PDK4 MT2A HLA-DRA PLP1 LGALS1 CTNNAL1 RARRES2 IFITM2 C3 WFDC2 CALM2 TUBA1A SEMA3B IFI6 NNMT MT1X LGALS3BP GPX3 ALDH1A1 TMEM176B PLAT HLA-DRB5 CLU DEPP1 GFRA3 C1S CRYAB SERPING1 HLA-DRB1 CD9 ARPC1B HLA-DPA1 DHRS3 GPM6B SELENOP ISG15

Column: media-4.xlsx-B_Signature_score_gene_sets-GAVISH_3CA_MALIGNANT_METAPROGRAM_19_EPITHELIAL_SENESCENCE
Genes (50): SPRR2A AQP3 PDZK1IP1 SERPINB1 COXFA4L3 SULT2B1 GPRC5A CLIC3 PI3 KRT13 AGR2 S100A7 IGFBP3 KRT6A SLPI LCN2 SERPINB3 CEACAM6 CLDN7 TACSTD2 SPRR2D CEACAM5 MUC4 FABP5 S100A8 MALL KRT16 KRT7 TSPAN1 SPRR1B PRSS22 S100P KRT17 CRABP2 WFDC2 ANXA1 MAL2 SERPINB4 IL1RN SAA1 KRT6B CLDN4 LY6D DSC2 SPRR3 ELF3 LYPD3 S100A9 PSCA CXCL17

Column: media-4.xlsx-B_Signature_score_gene_sets-GAVISH_3CA_MALIGNANT_METAPROGRAM_20_MYC
Genes (50): EBNA1BP2 CMSS1 DKC1 DCAF13 PNO1 SLIRP RUVBL1 C1QBP NOP56 CCT2 GNL3 RANBP1 MYC CYCS EIF5A NUCLEOLIN GPATCH4 TIMM13 HSPD1 PRMT1 FKBP4 MRTO4 BZW2 PPA1 LDHB MRPL3 CCT5 NOP16 ENO1 HSPE1 NOLC1 PA2G4 NME1 NIFK SRM ATP5MC1 ODC1 DCTPP1 FABP5 LDHA PAICS MRPL12 EIF4EBP1 RAN DDX21 SNRPD1 TOMM40 NHP2 NOP58 PHB1

Column: media-4.xlsx-B_Signature_score_gene_sets-GAVISH_3CA_MALIGNANT_METAPROGRAM_21_RESPIRATION
Genes (49): SNRPG TMEM258 NEDD8 NDUFB1 ATP5F1E SNRPF ATP5MC1 LGALS1 UQCR10 RPL21 NDUFB4 COX7B SLIRP NDUFB2 ATP5ME NHP2 COPS9 PET100 APRT ATP5MK NDUFA7 SNRPD2 TIMM8B NDUFS5 NDUFB8 NDUFA1 OST4 PSMB3 COA3 RPS29 H3-3A ATP5MF ATOX1 NOP10 LSM7 NDUFS6 NDUFA12 NDUFA3 RPS21 COX6B1 SEM1 SEC61G UBL5 NDUFC1 COX17 NDUFAB1 ROMO1 NME1 PFDN2

Column: media-4.xlsx-B_Signature_score_gene_sets-GAVISH_3CA_MALIGNANT_METAPROGRAM_22_SECRETED_1
Genes (49): CXCL2 ANXA1 DDX21 CCN1 CDKN1A ZBTB43 MAFF ZC3H12A ARL5B FOSL2 CCL2 EPHA2 ITPKC KDM6B EDN1 ARID5B PIM1 PFKFB3 GEM CSRNP1 TNFAIP3 DUSP5 PHLDA1 HBEGF BIRC3 LIF CXCL8 TNFRSF12A FHL2 NAMPT CCL20 MYC TM4SF1 MIDN PHLDA2 MYADM PLAUR ERRFI1 NCOA7 ARL14 ICAM1 IER3 PIM3 FOSL1 EMP1 CXCL1 MLF1 TRIB1 AREG

Column: media-4.xlsx-B_Signature_score_gene_sets-GAVISH_3CA_MALIGNANT_METAPROGRAM_23_SECRETED_2
Genes (50): WFDC2 S100A9 KYNU CD24 PIGR CFB C3 CP VMO1 BPIFB1 TGM2 LCN2 TSPAN1 SERPINF1 RARRES1 AGR2 KLK11 ELF3 NDRG2 CTSC RDH10 CLDN4 TNFSF10 CXCL8 FAM3D SAA2 CXCL1 NCOA7 TSPAN8 MDK SPINK1 MSMB SCGB3A1 CD82 SCGB1A1 TFF3 MUC5B LTF AKR1C1 SAA1 CXCL2 PDZK1IP1 FMO2 GSTA1 KRT19 IGFBP3 MMP7 SLPI PRSS23 CLU

Column: media-4.xlsx-B_Signature_score_gene_sets-GAVISH_3CA_MALIGNANT_METAPROGRAM_24_CILIA
Genes (49): RSPH1 CIMAP1B CIMAP3 LRRC23 DPCD SPMIP6 SLC44A4 HOATZ MRPS31 CAPSL PSENEN SPA17 DNAAF1 DYNLRB2 DNAH5 WDR54 GSTA1 MLF1 MS4A8 IGFBP2 CFAP276 ZMYND10 MORN2 TSPAN1 KIF9 CFAP90 CFAP144 IGFBP7 FOXJ1 PIERCE1 OSCP1 CIMIP1 FABP6 EFHC1 NUCB2 CRIP1 DNALI1 PLAC8 CETN2 TUBA1A CES1 C12orf75 TPPP3 DRC9 FAM229B CAPS IFT57 LRRIQ1 DYNLT2B

Column: media-4.xlsx-B_Signature_score_gene_sets-GAVISH_3CA_MALIGNANT_METAPROGRAM_25_ASTROCYTES
Genes (49): SLC1A3 AHCYL1 SPARCL1 ID3 EDNRB CRYAB GRAMD2B ALDOC MLC1 ATP1B2 BCAN GFAP IFITM3 MT2A MT3 HEY1 NDRG2 RAMP1 ZFP36 CPE F3 PLP1 CD9 VIM IGFBP7 ITM2C PON2 SCRG1 CST3 ID1 MT1X GJA1 PLTP SPARC GATM AQP4 ATP1A2 PMP2 CLU APOE ID4 RASSF4 FABP7 NTRK2 PSAT1 TTYH1 AGT HEPN1 S100B

Column: media-4.xlsx-B_Signature_score_gene_sets-GAVISH_3CA_MALIGNANT_METAPROGRAM_26_NPC_GLIOMA
Genes (46): NSG2 GPC2 SOX4 SNAP25 MLLT11 DDAH2 CRMP1 FNBP1L STMN1 GAP43 PKIA ELAVL4 RBP1 KLHDC8A TCEAL7 BASP1 CXADR MAP1B STMN2 DCX NNAT CD24 RTN1 TUBB2A PAK3 STMN4 RND3 UCHL1 NREP GNG3 SCG2 SYT1 IGFBPL1 TAGLN3 SOX11 SCG3 KIF5C DLX5 RBFOX2 ARL4D NSG1 TERF2IP ENO2 BEX2 JPT1 TUBB3

Column: media-4.xlsx-B_Signature_score_gene_sets-GAVISH_3CA_MALIGNANT_METAPROGRAM_27_OLIGO_PROGENITOR
Genes (50): SOX8 RTKN ASCL1 MSMO1 APOD PLPPR1 RAB33A BCAS1 FGF12 DLL1 SIRT2 PSAT1 SMOC1 THY1 LHFPL3 PTGDS PLP1 NKAIN4 OMG PACC1 LMF1 TNFRSF21 PGRMC1 DHCR7 RGR ANGPTL2 DLL3 SCRG1 ACAT2 FIBIN HES6 LIMA1 CNP FDFT1 OLIG1 SLC1A1 SGK1 P2RX7 PDGFRA BCAN NEU4 SCD5 CNTN1 TUBB4A GPR17 SERINC5 CA10 MPZL1 TNR OLIG2

Column: media-4.xlsx-B_Signature_score_gene_sets-GAVISH_3CA_MALIGNANT_METAPROGRAM_28_OLIGO_NORMAL
Genes (48): HAPLN2 CLDND1 PTGDS QDPR S100A1 ABCA2 TMEM144 KLK6 PLAAT3 BIN1 CRYAB RNASE1 CLDN11 SIRT2 ERMN LHPP SELENOP ANLN CNP MBP ELOVL1 MOBP APLP1 SLAIN1 STMN4 PACS2 GSN TUBB4A PLLP PLEKHB1 SLC48A1 TF HSPA2 CMTM5 SLC44A1 LARP6 MAL ANKS1B MAG CA2 FAM107B ATP1B1 UGT8 PPP1R14A SPOCK3 SCD PLP1 APOD

Column: media-4.xlsx-B_Signature_score_gene_sets-GAVISH_3CA_MALIGNANT_METAPROGRAM_29_NPC_OPC
Genes (49): TXNIP CHD7 UBE2H TFDP2 ZNF91 DOCK10 TANC2 SOX6 RFTN2 SOX11 CADM2 RAB3IP LDLRAD3 HIP1 PEAK1 FGFBP3 RFX4 OLIG2 SOX4 BTG2 SPRY4 DLL3 MAP3K1 BAZ2B TRIO REV3L PNRC1 BTG1 GLCCI1 GRIA2 ARHGEF7 FAM181B MTSS1 KDM5B DCX SOX5 KLHL24 DSEL ZMYM2 KLF12 GOLGB1 MMP16 MAP2 SESN3 VCAN STMN4 OLIG1 ABAT MXD4

Column: media-4.xlsx-B_Signature_score_gene_sets-GAVISH_3CA_MALIGNANT_METAPROGRAM_30_PDAC_CLASSICAL
Genes (49): PDZK1IP1 CTSE SPINK1 AKR7A3 HPGD TFF3 CA2 ANXA10 SLC44A4 CLDN18 PHGR1 PDE4C TSPAN1 MUC13 AGR3 TM4SF4 CEACAM7 TSPAN8 TFF1 DUOXA2 PLA2G10 ISG20 CDH17 TCN1 OLFM4 MUC5B GPX2 PIGR LGALS4 PSCA CEACAM6 FAM3D PLAC8 CEACAM1 AGR2 DUOX2 REG4 VSIG1 CEACAM5 MUCL3 MUC5AC TFF2 CXCL17 GCNT3 LYZ FXYD3 VSIG2 CES2 SLC40A1

Column: media-4.xlsx-B_Signature_score_gene_sets-GAVISH_3CA_MALIGNANT_METAPROGRAM_31_ALVEOLAR
Genes (48): LRRK2 SPINK5 SFTPC DMBT1 MFSD2A CXCL17 SFTA2 SDR16C5 PGC LPCAT1 MID1IP1 HOPX FASN SFTPB EPHX1 AK1 PEBP4 HSD17B6 SUSD2 AQP1 ALOX15B SLPI SCD C16orf89 ALPL NNMT DHCR24 SCGB3A1 DUOX1 NPC2 PTPN13 S100A9 NAPSA ABCA3 TFPI RNASE1 SFTPA1 SERPINA1 CACNA2D2 SLC22A31 SCGB3A2 C4BPA C3 LAMP3 FABP5 PIGR SFTPD SFTPA2

Column: media-4.xlsx-B_Signature_score_gene_sets-GAVISH_3CA_MALIGNANT_METAPROGRAM_32_SKIN_PIGMENTATION
Genes (49): GPNMB ASAH1 MITF GYPC DCT QPCT SNX10 SLC45A2 RAB38 SH3BP5 PMEL LGALS3 APOE MXI1 TRIM2 CCN3 BIRC7 SNCA PHACTR1 TRPM1 LYST ZNF106 MLANA CHCHD6 GJB1 BCL2A1 TNFRSF14 PLP1 AVPI1 TBC1D16 TIMP2 NSG1 NBL1 TBC1D7 S100B QDPR ISG20 FXYD3 RRAGD WIPI1 TYRP1 DAB2 GDF15 GPR137B GPR143 CAPN3 MBP PIR SPON2

Column: media-4.xlsx-B_Signature_score_gene_sets-GAVISH_3CA_MALIGNANT_METAPROGRAM_33_RBCS
Genes (50): HBG1 UROD CA1 FBXO7 FAM178B HES6 HBG2 HBA1 ANK1 FECH MPC2 FCGRT KCNH2 RHAG KLF1 CNRIP1 HMBS TFRC TMEM14C SMIM10 CA2 GATA1 PLIN2 DENND10 UBAC1 CD36 REXO2 HBA2 CAST PRDX2 TFR2 BLVRB S100A6 EPCAM APOC1 NFIA APOE SLC25A37 AHSP MYC STRADB HAGH HBQ1 SYNGR1 CSF2RB CASP3 GYPB HBB HBD LMNA

Column: media-4.xlsx-B_Signature_score_gene_sets-GAVISH_3CA_MALIGNANT_METAPROGRAM_34_PLATELET_ACTIVATION
Genes (49): CD36 PIM1 RAB27B FYB1 CMTM5 BIN2 GSN TPM1 FLI1 CCND3 MMRN1 LIMS1 MAX CAVIN2 AKAP19 VASP RGS18 SLC44A1 CD9 ACTN1 LAT PPIF PBX1 TPM4 RAP1B FCER1A TGFB1 PDLIM1 FERMT3 LGALS1 MPIG6B TMSB4X PLEK GUCY1B1 VCL PF4 NRGN FCER1G GP9 CLU ITGA2B PKM STOM HBD PRKAR2B MGLL CKB GATA2 DAD1

Column: media-4.xlsx-B_Signature_score_gene_sets-GAVISH_3CA_MALIGNANT_METAPROGRAM_35_HEMATO_RELATED_1
Genes (49): PLAC8 CRHBP GLIPR1 RAB32 CFD VAMP5 MGST1 CD34 TSC22D3 CD52 FOS CD74 CD44 MS4A3 ANKRD28 SERPINB1 IGLL1 PTPRCAP CPA3 ITM2C ELANE AVP MBOAT7 SRGN CTSG ICAM3 PRSS57 AZU1 CST7 MPO SMIM24 PRTN3 ARMH1 ZFP36L2 RNASE2 CLEC11A HLA-DQB1 C1QTNF4 BST2 HOPX CSF3R SELL KLF6 NPDC1 MDK LYZ BAALC TNFSF13B SPINK2

Column: media-4.xlsx-B_Signature_score_gene_sets-GAVISH_3CA_MALIGNANT_METAPROGRAM_36_IG
Genes (25): TNFRSF17 DNAJB9 JCHAIN HLA-F IRF4 DERL3 IGL TSC22D3 PRDX4 ADA2 JSRP1 CCPG1 CD63 MAN1A2 CD27 CD79A TXNIP IGLL5 HERPUD1 ITGB7 CITED2 FCRL5 SEL1L3 KLF6 SELENOM

Column: media-4.xlsx-B_Signature_score_gene_sets-GAVISH_3CA_MALIGNANT_METAPROGRAM_37_HEMATO_RELATED_2
Genes (47): GATA2 ABCC4 CPA3 LXN CTNNBL1 FAM117A DEPTOR IL1B SLC40A1 RAB37 FCER1A PLEK HPGDS ZMYND8 ICAM4 RGS18 SOD2 MINPP1 NFE2 PKIG FREM1 CD82 EREG KLF1 PBX1 TAFA2 BMP2K CNRIP1 CYTL1 CD84 GMPR MPP1 PLIN2 ATP6V0A2 TESPA1 HBD PDCD4 CPPED1 SOX4 TPSB2 STXBP6 PDZD8 PDLIM1 STAM ZEB2 CASP3 ALDH1A1

Column: media-4.xlsx-B_Signature_score_gene_sets-GAVISH_3CA_MALIGNANT_METAPROGRAM_38_GLUTATHIONE
Genes (50): RBP5 GPX3 CUBN AQP1 GSTA2 NAT8 SLC5A12 ACSM2B CLDN10 ACSM2A MSRA CXCL14 GLYAT DDC AMN RIDA GAL3ST1 CES2 GSTA1 SLC67A1 LGALS2 TNFAIP6 PDZK1 PXMP2 SLC16A9 FOLR1 LACTB2 KHK MIOX SLC17A3 GAMT BBOX1 SLC6A13 CDHR5 AOC1 AZGP1 APOM AGXT2 TSPAN1 CLTRN SMIM24 GCHFR CFI PCSK1N BKGD AGT GLYATL1 PRAP1 LRP2 PEPD

Column: media-4.xlsx-B_Signature_score_gene_sets-GAVISH_3CA_MALIGNANT_METAPROGRAM_39_METAL_RESPONSE
Genes (48): MT1E SMIM3 GLUL CEBPB MT1A DEPP1 FSTL3 EDN1 SOX4 C1S ID4 STC1 TMEM91 MT2A ZBTB16 CP KLF4 EMP3 CKB MT1X FKBP5 C5orf46 ANXA1 ID1 C1R S100A6 NOL3 MT1M MT1F TMEM45A CAV1 PLP2 VCAM1 LGALS1 MMP7 BGN LOX MT3 IGFBP5 VCAN IER2 TGFBI RSL24D1 PMP22 DDIT4 TSC22D3 TUBA1A NPTX2

Column: media-4.xlsx-B_Signature_score_gene_sets-GAVISH_3CA_MALIGNANT_METAPROGRAM_40_PDAC_RELATED
Genes (50): SLC16A3 LAMC2 TNFRSF12A EPS8L1 LMO7 ALDH1A3 ANXA1 IL1RN CD55 CEACAM1 COL6A1 COXFA4L3 SDCBP2 FLNB CLDN23 CEACAM5 TIMP2 EMP1 CEACAM6 KRT23 MUC5AC MT1X LCN2 ISG15 RAB11FIP1 KLK7 KLK11 CST6 APOL1 KLF2 SLC2A1 SMIM5 KRT17 ANKRD36C LRRC8A PLAUR TFF2 CLIC3 PSCA SLPI MMP7 LDLR KRT16 KLK6 KLK10 F3 S100A4 IL32 MALL ISG20

Column: media-4.xlsx-B_Signature_score_gene_sets-GAVISH_3CA_MALIGNANT_METAPROGRAM_41_UNASSIGNED
Genes (39): KMT2C EIF5B PNRC1 GLCCI1 EPRS1 KMT2A CFLAR MLEC CEP350 NEB FNDC3B GOLGB1 ATRX TTC3 ZBTB38 CCDC69 EIF3A HNRNPU LUC7L3 NUCLEOLIN DDX24 IRF4 UTRN GOLGA4 PNISR ANKRD12 ZBTB20 AKAP9 UBXN4 DST MT-ND6 PRRC2C PDIA4 BPTF SON MEF2C RRBP1 HIPK2 DDX5

Column: media-4.xlsx-C_GSEA_gene_sets-ESCRT
Genes (33): PDCD6IP VTA1 VPS28 CHMP5 TSG101 UBAP1 CHMP3 CHMP2A MVB12B IST1 VPS37C VPS4A VPS37D SNF8 CHMP1B STAM2 CHMP1A VPS36 CHMP2B STAMBP VPS37B CHMP4B VPS4B VPS37A CHMP7 VPS25 STAM CHMP6 CHMP4A CHMP4C MVB12A USP8 HGS

Column: media-4.xlsx-C_GSEA_gene_sets-Antigen_Presentation; media-4.xlsx-D_Full_melanoma_cell_states-Antigen_Presentation
Genes (218): STAT2 GBP4 IFIH1 B2M TYMP IRF7 WARS1 ICAM1 HAPLN3 IFI6 TAP1 NFATC2 IFITM2 NMI HLA-C APOL6 JUN MTUS1 PDIA3 CADM1 PSME2 ADD3 CAMK2N1 SOD2 TNC FRMD4A TACC1 HLA-DPA1 GBP2 APOL2 GAS7 USP18 GADD45B SPARCL1 S100A10 ATF3 SPATA13 MX2 RND3 IGFBP4 SFRP1 OAS2 BST2 LAP3 CASP1 SNX10 FBXO32 KHDRBS3 IFI44L GPR155 OAS1 TAGLN2 SLFN5 MT1M RNF213 XRN1 LGALS3BP FAM111A SAMD9 STAT1 PLAAT4 PSMB8 C19orf12 A2M CTSO MIA CD74 SELENOM RGS16 TYR EGR3 OGFR CLEC2B PTGDS SHFL TMEM140 GBP1 EIF2AK2 CAPG DDX60 IER3 SP100 FOS LDLRAD3 BTN3A3 HLA-DMA TAP2 HLA-DRA PSMB9 ZNFX1 CTSS HLA-A PSME1 BIRC3 HLA-DPB1 CST3 GSDMD JUNB UBE2L6 FXYD5 NR4A2 TNFSF13B FKBP11 HERC5 AEBP1 KLF4 RCAN1 RCN1 MPZ VAMP5 IL18BP IFITM3 ADAR DTX3L VMP1 XAF1 CD9 JUND MX1 NFKBIA S100A6 HLA-DRB5 NFIX HLA-DMB HLA-E C1S DAAM2 BTN3A2 HLA-B SRGAP2C FGFBP2 RIGI DUSP1 TRIM56 RTP4 AHR FCRLA CTSD APOL1 BAALC LRP2 WIPF1 OAS3 NAMPT MAP1B APOD CDH19 IRF1 SAMHD1 PLSCR1 OPTN MMP16 BTN3A1 DDX60L SLC26A2 CEBPD SRGN CNP PML HELZ2 SERPING1 TRIM38 NFKBIZ NLRC5 SERPINE2 REL HLA-DQB1 ANXA1 KLF9 PARP12 CTSZ PHACTR4 CIITA TRIM69 CD47 SAMD9L HERC6 ISG15 STARD13 HLA-DRB1 TAPBP IFIT3 RGS1 IFI35 RSAD2 ITPRIPL2 MCL1 IER2 GBP3 MT2A NUB1 HLA-F SP110 HLA-DQA1 FOSB RDX CAVIN3 PGM2L1 IFI16 ZC3HAV1 IFITM1 PARP14 TRIM22 IFIT1 EPSTI1 S100B IFI44 CEBPB NUPR1 TSC22D3 BCAP29 PDLIM4 PPFIBP1 PARP9 ADAMTS1 C1R EGR1 TUBA1A

Column: media-4.xlsx-C_GSEA_gene_sets-HALLMARK_ADIPOGENESIS
Genes (200): PPM1B NDUFA5 SLC66A3 COQ9 TOB1 LEP UQCRQ REEP6 DLAT BCL6 CDKN2C DHRS7 DBT SDHC MGLL NDUFS3 PREB CMPK1 DECR1 APLP2 AK2 NDUFB7 LIPE ARL4A IDH1 CHUK CS ECH1 HSPB8 GPAM APOE QDPR LIFR ESRRA GADD45A ITIH5 PPP1R15B PGM1 SOD1 EPHX2 ACLY ITGA7 PIM3 MGST3 UCK1 SLC25A10 STAT5A TST SSPN PLIN2 COX6A1 COX8A COL15A1 MIGA2 MDH2 DNAJB9 ADIG UQCR10 ADIPOQ ESYT1 SPARCL1 SDHB CAT OMD GRPEL1 GPHN GPAT4 IDH3G CCNG2 BCL2L13 CYP4B1 SLC25A1 CYC1 NMT1 REEP5 PPARG ANGPT1 ACADL NABP1 ELOVL6 SNCG UCP2 G3BP2 RETN CD151 SCARB1 CPT2 GPX3 PFKL ACOX1 MRPL15 CRAT SLC19A1 PTGER3 C3 ACAA2 SLC27A1 ATP1B3 ACADS RAB34 ANGPTL4 NKIRAS1 UQCR11 PRDX3 COQ5 BAZ2A CD36 ADIPOR2 SULT1A1 ADCY6 ENPP2 SOWAHC LTC4S HIBCH RTN3 PFKFB3 SORBS1 MCCC1 ITSN1 ELMOD3 SQOR ME1 SLC1A5 DHCR7 COQ3 FAH ECHS1 VEGFB STOM DLD CD302 GBE1 ATL2 CHCHD10 COX7B DNAJC15 MYLK IFNGR1 POR DDT GHITM GPX4 RNF11 TANK YWHAG AIFM1 LPCAT3 GPD2 ABCA1 PHLDB1 NDUFAB1 ACO2 DHRS7B SLC5A6 RETSAT TKT CAVIN1 LPL PEMT CMBL MTARC2 IDH3A UQCRC1 RIOK3 BCKDHA PEX14 JAGN1 ATP5PO IMMT LAMA4 MRAP PHYH DRAM2 SUCLG1 ALDOA UBC UBQLN1 ACADM FABP4 AGPAT3 COL4A1 CAVIN2 SCP2 PTCD3 MTCH2 ARAF ABCB8 RREB1 ALDH2 DGAT1 CIDEA PDCD4 ETFB FZD4 ORM1 RMDN3 HADH MAP4K3 SAMM50 TALDO1

Column: media-4.xlsx-C_GSEA_gene_sets-HALLMARK_ALLOGRAFT_REJECTION
Genes (200): CRTAM EGFR CCL11 IL16 TIMP1 CD8A IFNGR1 CARTPT EIF3A CD1D CFP IL7 TGFB1 GZMA HLA-E NLRP3 RPS3A TGFB2 CD2 NCR1 MAP4K1 CD40 THY1 BCL10 IRF8 ITGB2 CCND2 GPR65 FASLG TLR6 NPM1 CD96 EIF3D ACVR2A DEGS1 RPS9 STAB1 IFNAR2 CXCR3 TRAF2 CXCL9 TAPBP BCAT1 RPS19 PRKCG LCP2 EIF4G3 PRKCB ETS1 ST8SIA4 IRF4 HCLS1 CCL13 RPL39 HDAC9 HLA-DQA1 HLA-DMB NCK1 CD28 CD40LG CD47 GZMB PRF1 IL15 IRF7 ICOSLG ICAM1 ABI1 IL2RB TNF NCF4 IL18 APBB1 NME1 FCGR2B KLRD1 EREG IL13 IL2 STAT1 HLA-DMA DARS1 LIF ABCE1 PTPN6 CTSS SOCS5 AKT1 IL4 CCR5 CSK CD74 CAPG CCR2 PTPRC SIT1 CSF1 IL12B STAT4 CD247 CCL19 RPL3L MBL2 IL12RB1 PSMB10 IL9 CD4 KRT1 IL1B ELF4 RIPK2 HLA-DOA CD8B IFNG EIF3J CD3E FLNA AARS1 CCL7 ACHE HLA-G GALNT1 GBP2 CXCL13 INHBB TLR2 LYN CD3D CD86 ITK LY86 CCL2 CCR1 LTB HLA-A TAP2 RPL9 IGSF6 WARS1 CCND3 HLA-DOB WAS BRCA1 INHBA MTIF2 IL4R BCL3 LY75 UBE2N FGR IL11 CD7 IL2RG TLR3 IL12A TRAT1 SRGN LCK ZAP70 IL6 JAK2 SOCS1 ITGAL IL10 IL2RA HLA-DRA NOS2 DYRK3 CD80 RARS1 PF4 B2M UBE2D1 CCL5 EIF5A CDKN2A TPD52 HIF1A MAP3K7 CD3G F2 MRPL3 FAS IKBKB FYB1 MMP9 GCNT1 TLR1 IL18RAP IFNGR2 CCL22 CCL4 ELANE GLMN C2 F2R IL27RA CD79A SPI1 TAP1

Column: media-4.xlsx-C_GSEA_gene_sets-HALLMARK_ANDROGEN_RESPONSE
Genes (101): PTPN21 KLK2 H1-0 HMGCR ABCC4 ACTN1 SLC26A2 ADAMTS1 B4GALT1 ELOVL5 IQGAP2 SORD IDI1 FKBP5 ACSL3 SEC24D GPD1L ADRM1 ABHD2 HOMER2 RPS6KA3 PMEPA1 PIAS1 AKT1 PTK2B BMPR1B GSR VAPA UBE2J1 ELK4 CDC14B PLPP1 ZMIZ1 SPCS3 KRT8 APPBP2 NKX3-1 HPGD SELENOP HSD17B14 STK39 CDK6 SMS SLC38A2 TMPRSS2 DBI RRP12 DNAJB9 MERTK MYL12A ITGAV TSC22D1 ZBTB10 SGK1 PGM3 STEAP4 XRCC5 TPD52 NGLY1 FADS1 AKAP12 UAP1 HERC3 B2M CCND1 MAF NDRG1 KRT19 INPP4B UBE2I LIFR CENPN PA2G4 SAT1 MAP7 KLK3 DHCR24 SRF SRP19 SPDEF XRCC6 ELL2 TMEM50A CCND3 GUCY1A1 LMAN1 RAB4A PDLIM5 SCD HMGCS1 CAMKK2 ANKH MAK TNFAIP8 GNAI3 NCOA4 INSIG1 ARID5B AZGP1 TARP ALDH1A3

Column: media-4.xlsx-C_GSEA_gene_sets-HALLMARK_ANGIOGENESIS
Genes (36): POSTN COL5A2 THBD TNFRSF21 VAV2 NRP1 PGLYRP1 SLCO2A1 FGFR1 FSTL1 APP JAG1 S100A4 MSX1 LRPAP1 PRG2 LPL KCNJ8 OLR1 PDGFA CCND2 VTN CXCL6 TIMP1 COL3A1 JAG2 SERPINA5 SPP1 PF4 ITGAV LUM VCAN STC1 APOH PTK2 VEGFA
